Paper: PMC3320604
Source: Rummagene, which extracts columns of genes from supplementary tables. Genes are given as human symbols even where the study used another organism, and not in the table's order.

Column: pgen.1002624.s005.xls-Sheet1-Unnamed_7
Caption: convenience we number them 1–82. The complete set of pRE1s can be found in **File S1**  Complete list of polymorphic RE1s identified in this study (First Generation pRE1 Catalogue).(XLS)  Click here for additional data file
Genes (75): ACKR1, ADRA2C, APLP1, BCL11A, C1QL1, C2CD2, CADM2, CALM1, CAMK1G, CAMTA1, CDH4, CDH8, CEBPG, CEP170, CNR1, CPEB1, DNM1, GALNT18, GPR26, GRM5, IGSF21, ISX, KBTBD8, KCNIP1, KHDRBS3, KIRREL3, LARGE1, LINGO1, LRRTM4, MARCHF5, MAT2B, MUC6, N4BP1, NEFH, NOMO3, NOS2, NPM2, NPPA, NRG3, NRXN3, OR1I1, OR4C13, PAPPA, PLA2G4A, POTEH, POU3F1, PRDM10, PSMG3, PTPRT, RBFOX1, RPIA, RSPH4A, SDK2, SETBP1, SIGLEC10, SLC6A3, SNRK, SPIRE2, STIM2, STMN3, SYT5, TAF4, TMEM205, TNFAIP2, TSHB, TSNARE1, UBL3, VHL, VKORC1L1, WDR62, WFDC6, WIPI2, WNT7A, ZNF780A, ZSCAN29
